Source: Rummagene, which extracts columns of genes from supplementary tables. Genes are given as human symbols even where the study used another organism, and not in the table's order.

Genes (7): ALK, ATM, CTNNB1, ERBB4, GNAS, HNF1A, IDH1
Column: cancers-17-03909.nxml-Table_2-Gene

Genes (9): APC, BRAF, FBXW7, KRAS, NRAS, PIK3CA, PTEN, SMAD4, TP53
Column: cancers-17-03909.nxml-Table_3-Gene

Paper: PMC12730896
